Source: Rummagene, which extracts columns of genes from supplementary tables. Genes are given as human symbols even where the study used another organism, and not in the table's order.

Genes (7): CCN2, FBN2, MYH6, S1PR3, SERPINA3, SMOC2, VEGFD
Column: v1.xml-Table_3-Symbol

Paper: PMC6310003
